Source: Rummagene, which extracts columns of genes from supplementary tables. Genes are given as human symbols even where the study used another organism, and not in the table's order.

Genes (6): MUTYH NEIL2 NEIL3 OGG1 SMUG1 TDG
Column: v1.xml-Table_1-Name

Paper: PMC5567671
